Source: Rummagene, which extracts columns of genes from supplementary tables. Genes are given as human symbols even where the study used another organism, and not in the table's order.

Genes (39): ASH1L ATAD2 ATAD2B BAZ1A BAZ1B BAZ2A BAZ2B BPTF BRD1 BRD2 BRD3 BRD4 BRD7 BRD8 BRD9 BRPF1 BRPF3 BRWD1 BRWD3 CREBBP EP300 KAT2A KAT2B KMT2A PBRM1 PHIP SMARCA2 SMARCA4 SP100 SP110 SP140 SP140L TAF1 TRIM24 TRIM28 TRIM33 TRIM66 ZMYND11 ZMYND8
Column: Table_1.XLSX-Table_S1-Table_S1_Differential_expression_analysis_of_BRD_genes
Caption: and KAT2A exhibited significantly higher (fold change > 2) expression patterns (Figure 1A and **Supplementary Table 1**)  Click here for additional data file

Paper: PMC8206647
